Paper: PMC12047242
Gene lists read by software from the paper's tables and supplementary files (Rummagene). Names were converted to human gene symbols, whatever the organism studied; row order is not kept.

Column: 725.nxml-Table_1-Clinical_subtype
Genes (10): USH1C ADGRV1 USH1G USH2A MYO7A CDH23 CLRN1 PCDH15 ARSG WHRN
